Source: Rummagene, which extracts columns of genes from supplementary tables. Genes are given as human symbols even where the study used another organism, and not in the table's order.

Genes (8): CHRM2, CXCL10, DRD1, GC, ICAM1, OPRD1, OPRM1, PTGER3
Column: ECAM2022-1698571.nxml--Symbol
Caption: (PTGER3), mu-type opioid receptor (OPRM1), and intercellular adhesion molecule 1 (ICAM1) are listed in **Table 1**  Eight targets with the highest score from core targets and the binding ability with active compounds of Zhisou San in treating cough variant asthma by molecular dockingβ2-ADRJJ; BBOPRD1GCCXCL10CHRM2JJ; ZW; BB; BQBBZW; GCJJ; ZW; GCDRD1PTGER3OPRM1ICAM1JJ; ZW; JG

Paper: PMC9259218
